Paper: PMC10754584
Gene lists read by software from the paper's tables and supplementary files (Rummagene). Names were converted to human gene symbols, whatever the organism studied; row order is not kept.

Column: medi-102-e36762.nxml--Target_name
Caption: 3.8.0 software to create the PPI diagram illustrated in Figure 3. The diagram includes **1**  The core target proteins of SMYAD in the treatment of DPVDAKT1MAPK3TP53STAT3MAPK1RELAFOSCTNNB1TNFESR1RXRAMAPK14IL-6MYCEGFRCCND1MAPK8RB1CAV1CDKN1ASTAT1CASP3HIF1AIL-10
Genes (24): CDKN1A, STAT3, TNF, CTNNB1, RB1, IL10, EGFR, CCND1, TP53, MAPK1, MAPK8, CAV1, RELA, AKT1, MAPK3, CASP3, IL6, FOS, MYC, ESR1, RXRA, HIF1A, MAPK14, STAT1
